Paper: PMC6400267
Source: Rummagene, which extracts columns of genes from supplementary tables. Genes are given as human symbols even where the study used another organism, and not in the table's order.

Column: emss-80782.nxml--Gene
Caption: Ten genes have a therapeutic approved or in clinical trials (**Table 2**)  Translational context for selected osteoarthritis-associated genesTGFB1GDF5FGF18CTSKIL11DPEP1DIABLOCRHR1MAPTTNFSF15
Genes (10): MAPT, TGFB1, TNFSF15, FGF18, GDF5, CTSK, IL11, DIABLO, DPEP1, CRHR1
